Paper: PMC8935217
Gene lists read by software from the paper's tables and supplementary files (Rummagene). Names were converted to human gene symbols, whatever the organism studied; row order is not kept.

Column: ijbsv18p1865.nxml--Molecule
Caption: gastrointestinal tract. These results suggest that SARS-CoV-2 employs other receptors for colonization and entry **1**  Receptors, co-receptors, and cofactors involved in SARS-CoV-2 entryAXLKREMEN1CD147KIM-1TfRDPP4Heparan sulfateGRP78Lectin receptorsNeuropilin 1FurinCathepsinsTMPRSS2
Genes (7): AXL, BSG, DPP4, HAVCR1, HSPA5, KREMEN1, TMPRSS2
